Paper: PMC11557362
Source: Rummagene, which extracts columns of genes from supplementary tables. Genes are given as human symbols even where the study used another organism, and not in the table's order.

Column: JCTH-12-917-s003.docx-0-Gene
Genes (8): GAPDH, DNMT1, ACSL4, GPX4, TET3, TET1, TET2, PTGS2
